Gene lists read by software from the paper's tables and supplementary files (Rummagene). Names were converted to human gene symbols, whatever the organism studied; row order is not kept.

Genes (2115): HLX FTL LMNA ANXA1 RUBCN ITGA4 IFITM2 GPBP1 YWHAQ LTC4S RPL22 RPL29 PFDN5 TSPO TBC1D14 AP2S1 RPL35A SH3TC1 H3-3A HLA-DRB1 HSPE1 DBNL SLCO2B1 CNPY3 IFI6 NPC2 HSPB1 MID1IP1 IFI27L2 NPL TRMT6 CTSD ANTXR2 UBB ST3GAL5 PHPT1 TOB2 RPS4Y1 GOLGA4 RPL27A RRAD CMTM6 OSTC SERP1 TMA7 FXYD6 SURF1 KCTD20 HSP90AA1 RGCC SERPINA1 CYRIA PTPN1 SPATS2L RBBP8 RAP1B CIITA IFRD1 FKBP1A POLR1D BPTF PGLS H4C3 FXYD5 AMPD2 CHMP4B CYTIP PARP14 CD200R1 PSMB6 SNRPC CAPNS1 RBIS SOX4 SYF2 SNRPN COXFA4L3 ABCG2 FN1 ARFGAP3 HNRNPA2B1 FCGBP ZFC3H1 ATP1B3 ZFY HRH1 UQCR11 TMEM134 SUB1 NACA DTX3L RPS8 SDS MERTK LRRC39 HPSE TMEM70 TMEM37 SLC2A6 TIMP3 PLIN2 ITGAV PNPT1 RPL23A ABHD12 PSMA3 GIMAP5 SMS PDE4DIP PRKCB FABP5 SPPL2A KDM2A SHOC2 POU2F2 AHSA1 ETV3 GPR34 FOSL2 NASP PTX3 NUPR1 COMMD6 CCNH SERPINF1 RTRAF TOM1 SNX17 QSER1 RBMS1 ST14 JTB DUSP23 SYNJ2 TUBB4B CORO1A CALML4 SOD2 LAMTOR1 PIAS2 CALM3 RPL7 HS3ST1 EIF2S3 BCAS2 KLF4 SERPINE1 EHD1 AZI2 MBD2 AGO2 TMIGD3 RND3 ENO1 ABCA1 FRMD4B FGFR1 TFDP1 RPS12 EIF2AK3 LIPA MLF1 PEPD SLC25A6 EAF1 MLKL RPS25 AOAH MAFB TNFSF9 METTL26 TICAM1 C1orf162 RBM47 DBNDD2 MPHOSPH6 LY96 SIGLEC1 RHOA ECE1 MT-CO3 EEF2 PPIA COPE RBM3 RPS9 DMAC1 TAOK3 MICOS10 CCDC69 RIN2 PHACTR2 MRPL14 BST2 ARPIN COX4I1 SLC16A3 CSF3R NFIC CELF2 TCEAL9 RAPGEF2 AGFG1 RPL36AL WSB1 CHIC2 NRIP1 SLC25A11 EID1 LST1 VAMP5 LITAF CD40 C1QBP RPLP2 PFKFB3 SNRPB SDHD C2 OTUD1 MYDGF MXD1 SELENOW GIMAP6 ACOT13 EIF4E2 CSTB PTGS2 KCNAB2 CSGALNACT1 S100A12 MKNK2 TNFRSF12A SLC25A5 NAV2 MGAT1 EIF4A3 ABCC3 GM2A XBP1 CASK TRAPPC2L SLC11A1 HIPK2 FLNB MDH1 CASP1 PRDM1 RPS5 VCAN NCOA7 ATP5F1D SF3B5 FAM20A ACTN1 NT5C3A UNC93B1 ECH1 AURKAIP1 CDC42SE1 ATP5F1E WDR91 PIK3AP1 ABRACL FCN1 IRAK1 DIAPH1 ELOC SERF2 RGS16 LAMB3 PHF11 EGR1 C5AR2 RPL22L1 TNFSF13B PARP12 SF3B6 PET100 TP53BP2 JOSD2 NCF1 LCP2 EIF4A1 STK17A SLC9D1 CD83 ST6GAL1 SLC1A3 RIGI ANXA4 NDUFB3 CD28 PLK3 TYMP IKZF1 LGALS9 NDUFB5 TPT1 GNG5 NDUFB2 ZMIZ1 CST3 ARID3A DST DNAJB1 MRPL34 DNMBP PMVK FPR3 TMC6 C3 PEA15 GPCPD1 NRARP PLAC8 SCARB2 SEC11A PER3 DOT1L RPL28 ACP5 RPS24 CNRIP1 CERK NUCKS1 STX4 PLIN3 TNIP2 HEXB PSMA4 CAPG CXCL10 SAMD9L ACSL4 HAMP CSF1R DHX58 KIAA0232 ACOT9 DSE RNF7 PHLDB1 FLNA HSPA8 BRK1 MTSS1 MPC2 ARPC3 CMPK2 GLTP CTTNBP2NL IRS2 MGST2 CYCS EPB41L3 RNASET2 MIS18BP1 GPAT3 KLF10 TNS1 PHACTR4 UBC RPS29 AREG ATP13A3 DDAH2 CD36 PPP1R15A UBXN1 HPGDS SNX8 PTGER2 FBP1 RBM8A RPL8 PTK2B MZT2B SRSF5 RMDN3 CPEB2 CCDC152 RAB8A B2M EEF1B2 DPYD SLAMF8 CLNS1A MT-ATP8 TALDO1 EEF1D ISCU BLOC1S2 YPEL5 MAP3K8 RPS15 DKK2 CAMKK2 CACYBP IDS SLC39A8 ACAA2 TPI1 IFI30 CD47 PTGES3 SLC7A7 CXXC5 NDUFA11 SSR3 SKIL HSPA1A SLC16A10 ATP5PO TUBB6 HK2 NDUFAF3 RRBP1 PELI1 POMP APOL1 ATXN1 CAT LARP1 HNRNPA1 SQSTM1 NFE2L2 CD276 CPM RPL10 MED13 TGFBR1 CD300A PRKAG2 PSMA6 CCNI APLP2 DAPP1 SRC APBB1IP IL6R PLEKHG5 IFIT2 NMI STARD4 RAC2 STAT2 REL IDH3G POLE4 RPL19 SERPINB8 CD9 MS4A6A SQLE FCGR2B TCF12 EIF3M UQCRH TES SELENOH JUND ZBTB1 PDXK CDKN1A UBE2Z LHFPL2 MRPL18 DCTN4 GBP1 BRCA2 GTF2A2 PRR13 TRAF5 EIF3F RUNX3 TANC2 PRG2 BEX3 CALCOCO2 ATP5PF ATP5MF CSGALNACT2 ATP5F1C RPS21 GLUL UBE2D1 RPL4 RSRP1 TTC7A LDHA CHMP5 CD209 MALT1 CCL13 KLF3 FGR GZF1 POLD4 NDUFS5 FNDC3B OSTF1 PPDPF SEC61G PAK1 BLOC1S1 FILIP1L NIBAN1 ITPRIPL2 RANBP2 SDF2L1 GK LPXN MSN SSR2 SPAG9 TYROBP FAU GPX4 AKAP12 P2RY13 PYCARD CD52 RAB5IF GALNT1 RXRA TSC22D1 MRPS7 GPR35 ALKBH7 PTMA PLAAT3 ALOX5AP LGALS3BP A2M CTNNB1 RPS17 ARF4 USP12 OST4 MFSD1 MAPK6 DMXL2 RANBP1 CCL8 YBX1 MT-CO2 TMEM258 ARL6IP5 CSTA PLPP3 MIF GPNMB PSMB1 SVBP ARHGAP5 SIK3 HTRA1 IFIT5 HLA-F ITGA5 SVIL CTSL IL1R1 RPL34 CMKLR1 SEMA4A IFI16 RGS1 UQCC2 SEC62 PNRC1 RPL37A CDC42EP3 DDT PKM DUSP2 PML MARCKS NLRP3 ITGA6 CUL1 ACTB CHCHD2 LYSMD2 TKT CGAS CCR1 ATP5MC2 RCAN1 ADAM17 F11R PIK3CB ENG CCL20 PID1 FYB1 UBL5 EIF4A2 WTAP SP3 RPS14 FLI1 RPS10 GASK1B CPD USF2 CWC25 NUP62 SSR4 MCRIP1 ARHGAP10 SAV1 IRF8 GTF2H5 MYADM PSMA5 DOK2 RAB5C PABPC1 NUTF2 NFATC2 POLR2L CLIP4 HSPD1 KCNMA1 ITM2B NSA2 TNFRSF1B PHB1 RPL35 EEF1G NDUFA2 TIMM13 NSL1 STIMATE BCAT1 SMDT1 DNAJA4 IGF1 OTUD4 ATP2B4 SKI IRAK3 SLA SEPTIN11 DOCK4 RIPOR1 SEC24A ADAM8 RASSF3 RBP7 CD81 DNAAF1 CORO1C COPZ1 ITPRID2 GLRX GTF2B NCOA4 GLRX5 GAS6 VSIG4 CALR GPR65 AIF1 RPS3A RPL6 MYOF SNX9 APOBEC3A ZEB2 RHOU MEF2A OAZ1 RAB10 CHST15 KMO GNA15 GLIPR2 RPLP1 NOP10 ZFAND5 AXL CKAP4 BHLHE41 SLC2A3 CFP PARK7 RSAD2 BRD1 APOLD1 MRPL57 TAF10 SRRM2 ARL4A TLE3 ATP1B1 ATOX1 ARPC4 TIPARP ANTXR1 DIP2B OTOA RPS13 CCDC170 DDX21 FAM107B CAST DUSP1 RPL18A ZNF281 BHLHE40 PABPC4 AGAP3 PLK2 SAMHD1 TM2D2 VPS28 AHR HNRNPC YWHAH PTGER4 PEBP1 IL10RA GATAD2A CYP27A1 ETV6 RPL11 B4GALT5 SESN1 ZNFX1 ITPR2 SH2B3 CD163 ANKLE2 REEP5 MAN1A1 BZW1 PAIP2 BCL6 FIS1 DDX60 PILRA BMP2K LAMTOR4 C1QB LGMN DNPH1 LAPTM5 TENT2 DYNLT1 LFNG SEMA4D AQP9 SDHB PARP9 EMP3 ATP2B1 TAPBP PRXL2A ITGAM ZC3HAV1 IL6ST ZFYVE16 MT-ND5 MICOS13 DOCK5 DMXL1 CD69 SERPINB2 SNX10 ZNF428 IGFBP4 LGALS1 NDUFA7 ZFP36L1 NFATC1 AGTRAP COMMD10 EBI3 SELENOP LRP1 GPR137B CARD19 RPS23 VMO1 ASGR1 NEDD8 HBP1 UQCR10 ELK3 RPL26 CD63 TNFAIP3 ARPC5 TMSB4X VASP EFHD2 BACC1 LYZ ICAM1 ID3 KDM5B PTPRE PHLDA2 MAP2K2 MYC ISG20 LCP1 IL1RAP CDA BRI3 EIF1B HIVEP1 CCNL1 WARS1 PLEK RAB8B DDX60L CTSC TMX4 RAPH1 UFM1 GNB4 HLA-DQA1 IVNS1ABP CLIC4 IFITM3 MB21D2 PMEPA1 NCOR2 SGMS1 TTYH3 MT2A UQCRC1 TNFAIP2 CHSY1 RWDD1 PDE4B PSMB9 TFEC SSH2 FNIP2 SNX3 CYP1B1 SRI CCL18 TMEM106A NFKB1 SRSF7 RNF145 ARHGDIB RTN4 GCLM CHP1 ATF5 NRP2 USP36 AMPD3 MT-ND6 NUAK1 PYURF RPS27A IRF9 PSMB8 CD37 LILRB5 CHST7 RHOB CXCL16 FOSL1 PNPLA8 CD44 HHEX MT-CYB PURB LYN GIMAP1 PDGFB HGF AP1S2 CD48 PLAU MT-ND2 SAP18 SAT1 DNAJA1 RPLP0 TREM2 BAZ1A NRIP3 ADGRE5 BATF3 SPCS1 MZT2A WASHC4 ATP5ME MAML2 VASH1 PLEKHO1 ADAP2 KMT2E EMP1 TXN POR SRP14 PPCS MFHAS1 OAS3 NDUFA12 SH3BP2 UPP1 KDELR1 IER2 EPS8 RABAC1 EGR3 PPIB TNIP1 CLTA LDLR RPL13 FUCA1 C18orf32 TRAPPC5 YWHAZ EIF3H TRAPPC1 JUN CIB1 IER5 HLA-DQB1 MRAS SLC40A1 RNASE6 RPL41 ZFHX3 RPL3 C1QA NME2 RB1CC1 PPP4C RALGDS IFITM1 ZC3H12A TMED3 FCGR1A RPS7 MARCKSL1 GPR84 HSBP1 TLR4 EDEM1 AFF3 LTA4H NFIL3 NDUFB7 THBD RASGRP3 MPP1 FABP3 LIMS1 COTL1 IFI35 CFL1 SLC18B1 TMEM236 VCP NBL1 MKNK1 TMBIM4 LYVE1 UBE2R2 ODF2L H2AJ ARAP2 OGFRL1 CSRNP1 ANPEP EGR2 ATF7IP TNF ALAS1 ANP32B MYL6 TXNL4A FCHSD2 MAP3K20 SNX6 ANKRD11 NDUFS8 IGFBP7 HSPA1B IQSEC1 CAPZB APOC1 PSME1 CFLAR S100A4 MMP9 RPS27 DUSP4 ERGIC1 NCS1 FUS PSMB10 NUDT1 PRDX3 PEDS1 NAF1 TMEM123 BST1 KDM6B ME2 ESD MRC1 SP100 TGFBI GMFG OASL TXNRD1 SDC4 CEMIP2 IGF2R LACTB PALM2AKAP2 RPL18 NPM1 ELL2 FSCN1 ABL2 MAFF PSEN1 CADM1 SLCO3A1 HLA-B USP18 DRAM1 CEBPB MT-ATP6 FEM1C SHKBP1 RBBP6 ANAPC16 ANKFY1 CARD16 SMAD7 CLIC1 RPS15A TASL DDX24 ZFP36 MTHFS GAL3ST4 THAP2 SIDT2 IGSF6 TPM3 SERTAD1 TRIM22 CHMP1B TMEM14B TSTD1 RPL37 AKR1A1 SECTM1 CRIP1 FCGR3A CEBPD STAT1 TP53I3 HMGXB3 GLS TNFSF8 GNG10 RPL24 PRNP VEGFA ETV5 LRRC8C EEF1A1 NDUFC1 CDK14 PTPRC PLTP CHMP2A HYOU1 PDK4 LPL JUNB OSBPL8 ZCCHC2 ALDH2 GIMAP7 ACTG1 KCNJ5 LGALS2 AVPI1 HCST HSP90AB1 UBAP1 RABGAP1L GYPC ATP5MJ TLE5 SAMSN1 MT-ND1 HIGD2A RFX2 KLF9 GATM ITM2C RIN3 NIBAN2 ADAM28 PPT1 CYTH1 FAM13A PTPN12 BCL3 NDUFB9 MYL12A PSAP RALB STIP1 RAB11FIP1 PARP10 PSMA2 PLD3 FAM53C HES4 MCUB RPL36 RAB13 CD82 TESC SELENOK IMP3 PDGFC PECAM1 BIRC3 PGK1 CLK1 TMEM167A RPL23 NCF4 S100A9 ITGB5 NHLRC3 HLA-DMA ALDH1A1 LSM10 WDFY1 CXCL8 DRAP1 ELOB RARA POGLUT3 FKBP4 SMAP2 TLNRD1 ACAA1 FPR1 TNFSF12 PTGES CXCL1 PNP NFKBID CDKN1C PLA2G7 AZIN1 FGD4 ITSN1 CAPZA2 CHORDC1 COPS9 SH3BGRL3 HINT2 RPL21 COLEC12 GPRIN3 LSP1 GBP2 CNP USP15 ATP5MK RNF114 LRRFIP1 DNAJC15 ARID5B MTF1 CIMAP1B RNASEH2C COXFA4 ALCAM BANF1 RESF1 TCIRG1 PLXNC1 SNX2 EMD ANKRD9 CREB5 HELZ2 TLR2 RPSA HIF1A PGAM1 MYO1G CASP10 ARL8B SPARC RPS11 COX7B LYST NDUFAB1 RGL1 RPS6 NOTCH2 FOLR2 NAIP NAGK STAB1 CKS2 B4GALT1 MGST3 PLSCR1 CPEB4 ARL2 ARHGAP30 TRAPPC6A LPAR6 PLBD1 PLEC CCL4 MRPS24 BLVRB IGSF21 GGA2 TXNIP IGFBP3 NUB1 EPS15 TUBA1C ERP29 MAPRE1 LAMTOR2 APOBEC3G NR4A2 AP2A2 MAP3K1 UXT AFTPH RABGEF1 HINT1 PPA1 RPP25 TANK PCBD1 RPL30 IRF2BP2 SP110 CBLB RUNX1 SERPINB9 SPATA13 TNFSF15 AKIRIN1 STK24 ADAR MT-ND4 TGFB1 NDUFS6 NXT1 MTUS1 HSPA6 ARRDC3 GNPDA1 UFC1 HMGN1 MT-ND3 GABARAPL2 SRP9 H3-3B CDK6 SERPINH1 AHNAK SDCBP IDH1 LMO2 LILRB2 CD14 DDRGK1 NDUFS7 GAMT AP2M1 PPP1R14B PAG1 S100A11 RIT1 BSG ATP5MC3 OLR1 SMAD3 FDX1 CD151 IL3RA STK40 FUOM SIRT1 NDUFA3 FURIN SPRED1 CD72 BORCS5 IFIT1 MOB3A EIF6 MS4A4A TMEM230 ATP1A1 NFKBIA DBI CYB5R4 PI4K2B RPL13A TNFRSF25 ZBTB10 WDR45B NFKBIZ PDIA4 SAMD9 C19orf53 BAG1 RACK1 EIF4B ARID4A USP3 KLF6 TOMM6 HLA-DMB FKBP8 PLAUR BAG3 SGMS2 CXCL3 CCND1 GSTO1 KLC1 MAP2K3 HEBP2 CXCL2 NDUFA13 MGLL CCDC107 LYPD3 CTSA IFIH1 PLEKHO2 NME4 MPV17 PYGL SEMA6B PIK3R5 MMP19 RTCB XIAP RPS2 TGIF1 PRELID1 LRRFIP2 PTMS KPNB1 LY86 ZNF385A SLC9A9 TK2 SLC25A28 EPHB2 ETS2 IL18 TNFSF14 RASGEF1B ECHS1 TUBA1B CD109 GADD45B CYTH4 ANAPC11 TRIB1 RNF213 RASSF4 CCL3 FOXO3 TET2 RNASEH2B KYNU DECR1 MS4A7 SDSL CEBPA CNBP EMILIN2 RPL31 IFT74 IL6 CD2AP OSBPL11 SHISA5 SIAH2 CIAO2A SRGN ELF1 LRRC4 LILRB1 ITGAX SMCHD1 ALPK3 CAPN2 THBS1 JPT1 C4BPB RAB21 TIMP1 RPL17 GMFB ATF3 ARPC1B LGALS3 NDUFV2 ITGB1 PGS1 GOLIM4 NADK VCPIP1 DIPK2A LY6E NCEH1 HLA-DRA RNF144B CD53 CXCL12 EIF3L DDX3Y FYN ELF2 BIN1 EVI2B PMP22 ATP5IF1 GK5 ANKRD28 RBCK1 PLXDC2 LILRB4 SP140L ANKH IL4I1 UBE2L6 MIA3 STX11 CLEC7A GTF3A COX7A2L TCF25 COX6C RPS16 POLR2J SYNGR2 EIF2AK2 C6orf62 CD302 IL1A FCGR2A CDV3 BCL2A1 EPHX1 MCEMP1 HLA-C CCDC117 RPS26 CHCHD10 BTG2 RNF19B MMP2 SNRPD2 CISD3 NUMB S100A6 C9orf72 SPP1 MTPN WDR1 SOAT1 LONRF3 MX1 SLFN5 SPINT1 SKP1 FPR2 SEC61B RGS2 LILRB3 MAP1LC3B VAT1 PLA2G15 HDAC9 COX5A MCOLN1 CYSTM1 GSN OXSR1 CIRBP SSB JAML CXCR4 S100A10 DUSP6 TOR1B PSTPIP2 BIRC2 JARID2 RPS18 GEM SH2D4A PMAIP1 IL4R RPS19 ATP2C1 DAB2 WWP1 TIMP2 WDR83OS CIAO2B CUTA ADORA2A CCDC85B NDUFA6 ZNF267 PHC2 THEMIS2 TMEM176B ARHGAP26 STMN1 RPL38 TRMT112 HLA-DPA1 TAGLN2 FKBP5 BTG1 CD99 IFNGR1 RPL10A OSBPL1A HDLBP HPS3 OSCAR RPL27 ID2 MT-CO1 FLT1 SPINT2 TOP1 MEF2C XAF1 GHITM FMN1 RPS27L LSM3 NUDCD2 SPI1 IL10 PLCG2 RELB JAK1 ZNF217 MAPK13 SQOR MDM2 RB1 SLC36A4 NR4A3 CD59 SERPING1 ZFAND2A SCPEP1 MFSD2A RNASEK RPL14 MYL12B SSBP1 SCD MFSD12 FCAR PPIF NEU1 CCL4L2 SLC25A3 DNAJB6 GLMP PPP3R1 GTF3C6 MACROH2A1 ZFP36L2 IFI44L SCIN SLC6A6 SAP30 HSD17B14 CD58 ARL5B CPED1 TRIM56 RBPJ F13A1 SGK1 LPCAT1 RPL7A PEAK1 APOC2 TFRC TMEM14C RPL36A HERC5 DYNLRB1 TMSB10 MAPKAPK3 ADM DHRS7 LIMD2 OGT GSDMD EIF3D HM13 BID GADD45G TPP1 RPL5 ARPC2 HNMT DUSP10 LDHB CTSZ S1PR4 TSPAN4 PPP1R15B NOD2 MCRIP2 EMB CCRL2 ARID1A HLA-A TRIR LRPAP1 ARL4C SMIM19 RYBP BTF3 PCDH12 CBR1 MYO9B TMEM256 PDLIM7 NCF2 MAP3K2 ATP5MC1 NDUFC2 CTSS RBX1 XRN1 VAMP8 EIF1 EGFL7 STMP1 SLC7A5 SLC25A4 STXBP2 RICTOR COX14 STK38L BBLN VIM SH3BP5 C19orf38 KRT10 PNRC2 SUMO2 DYNLL1 TAP1 EEIG2 KCNN4 NDUFB11 GCHFR NFKBIE RPL15 SCN9A PHLDA1 MOV10 EIF4G2 PRDX4 ANXA2 GCH1 ABCG1 ARL5A RGS10 IRF7 CPPED1 TDG RALA CALM1 IFNAR2 SLC5A3 LAP3 AKAP13 TAMALIN RIPK2 VEGFB APOBR KCTD12 IL1B SELENOS SLC27A3 OLFML3 UBE2Q2 MSRB2 ARHGEF2 IER5L ASAH1 NAMPT EREG CAMK1 RETN TREM1 TSC22D3 TGM2 CITED2 KIF1B NENF H1-2 COMT EIF3E NFIA MBNL1 ACSL3 METTL9 SEC22B GET3 IFNB1 CREM CUX1 HNRNPH2 TAGAP NNMT CD93 TAP2 BACH1 METRNL VSIR DNAJB4 NDRG1 SNAPC1 CDC14B RPS28 MYH9 ERN1 ATP6V0B HLA-DRB5 MGST1 ANXA5 PIK3R1 RNF19A KRTCAP2 JDP2 MNDA HAVCR2 CYBA ARLN TIMM8B ZBTB7A NRP1 HMGN2 FGL2 CNTRL HSPH1 UQCRQ B3GNT2 KLF13 MMP24OS SIDT1 CLEC2B SLC44A1 MRPL17 PHF20L1 FMNL2 MX2 MPEG1 SOD1 YBX3 PSMB3 PLP2 QSOX1 TNFRSF21 ATRAID NR1H3 NAA20 CD74 TNFAIP6 COX6A1 RBM39 SLC25A37 INSIG1 OSM GSTP1 FGD2 FOXK2 CFD SERPINB1 HSPA5 GIMAP2 ADSS2 MECP2 KLHL21 PFN1 APRT TENT5A MIDN SPTLC2 LAIR2 SOCS3 EPSTI1 EHD4 USP25 PHACTR1 FTH1 HSP90B1 DAD1 CD300E MCTS1 ZBTB43 RNF11 NBPF19 ISG15 CREBRF GAPT NFAT5 RPS20 CTSB PITPNA SLC43A2 ADAM9 NUFIP2 PPP4R2 NDUFB1 BASP1 MAT2A PSME2 BTG3 HCK ANKRD37 CDC42 ATP5MG ADI1 COX5B IFI44 EIF5A HERPUD1 GPSM3 ATP5PD VMP1 GABARAPL1 OLFML2B CISD2 ARHGAP12 GABARAP KLF7 FEZ1 CLEC5A C1GALT1 NDUFAF8 IFIT3 YWHAB CYRIB ACSL5 MDM4 SULF2 FIBP RFLNB ACTN4 NAP1L1 FOSB LAIR1 ATP6V1F IFNGR2 GPR183 MDH2 COX7C MYLIP SORL1 TMT1B APPL1 UBA52 DOCK10 ARHGAP21 TRA2B EIF3K CLEC12A BCAP31 DENND5A ACTR3 RNASE1 TUT7 INTS6 SNF8 A1BG FCER1G NXN MYO1F GPR132 MAP4K4 NBN FOS USP37 SIPA1L1 CREG1 SFT2D2 ANP32A HLA-DOA APOE ENPP2 TNFRSF1A HLA-DPB1 CNIH1 GAPDH RAPGEF1 ADA2 OAS1 RPS4X GIMAP4 TNFSF10 ICAM3 JAK2 TRAF1 NQO2 MYD88 DDIT4 SYAP1 PXDC1 PDIA6 SESN2 SYTL3 CMIP SPRY2 SLC11A2 ING1 IFI27 NDUFA1 BCL7C CSF2RA MBP RPL12 PDLIM5 COX6B1 CD55 CLEC4E SRGAP2 LSM4 ARID4B CALHM6 RHOC RPL32 CABLES1 TNFAIP8 IL2RA KDM7A LILRA5 CLN8 CCL5 RILPL2 DDHD1 COX8A NFKB2 MDFIC COX7A2 ATP6AP2 EIF4E GRK6 B3GNT5 ABCA6 IER3 DCTN3 ABHD5 S100A13 ATP6V0E1 GCA NDUFB10 CD84 DUSP5 PRDX1 BCL2L11 RPL9 GRN POLR1F SH3BGRL HMGA1 BCL2 TMEM219 ADGRE2 GUK1 G0S2 DEDD2 DNASE2 MRPL11 EZR GRAMD1A ACSL1 SPHK1 SEPTIN9 ADA STOM CCL2 PTP4A2 MAF IRAK2 AFF4 UAP1 BLVRA LENG8 CELF1 PER1 SLC43A3 ZDHHC20 C5AR1 IRF2 CH25H NDUFB8 PIM3 ZNF503 TOMM7 MT1X SNAP23 ITPKB SLC7A8 DYNC1H1 ACBD3 IL1RN AKR7A2 NME1 MAP2K1 CCL3L1 TCP1 ITPR1 S100A8 EDF1 RPS3 TNRC6B LSM2 CKLF MRPL51 SNU13 IRF1 ZC3H12C PPM1K SELL COL1A2 SHFL HMOX1 C3AR1 PPFIA1 PRDX5 FMNL1 HERC6 SDC2 RIOK3 PSMA7 UBAC2 CLTC FCGRT PRDX2 IL10RB ATP2A2 CYB5A TNFSF13 HLA-DQA2 CALM2 TNS3 MSR1 P4HA1 STK10 MRPS34 CTSH KLF2 NINJ1 UQCRB PLAAT4 RCOR1 NDUFB4 ATOSB HBEGF UBE2J1 NR4A1 MAMDC2 RPL39 CD163L1 C1QC OAS2 TOMM5 MAPKAPK2 TUBB2A ETNK1 DDIT3 TPM4 APOL6 HLA-E NBDY
Column: 12974_2024_3157_MOESM2_ESM.xlsx-File_S1-gene

Genes (1263): CFL1 EFHD2 MB21D2 SPTAN1 MCOLN1 RERE ARRDC3 PPM1N ETFB BNIP3L TSC22D2 ID2 EEF2 CIB1 HLA-DPA1 CALR FAU PSMB6 RNASE1 IL1RN RC3H1 TLR2 ATRX MERTK NUAK1 EAF1 CTBP2 DAD1 LGMN ZFP36L1 CD44 ERBIN LUC7L3 ATP6V0A1 FNBP4 NR4A2 TXNRD1 GPR34 PHLDA1 KLF6 CST3 JPT1 CFP RPL34 ZC3H12A CCL2 VPS28 THBS1 HLA-DRA NDUFB7 RHOQ ENG WIPF1 CDV3 SPP1 MRPL34 PPP1CB FCGR1A RPL27A SPART ARHGAP21 PRXL2A KMT2E ANKRD28 ICAM1 DENND4A YWHAH NUDC PRDX5 CHD1 ZMIZ1 PNP CCR1 TLN1 PPARG NUDT16 NDUFV3 RPS19 TPM1 CHSY1 ATP6V1D UBL5 SPTLC2 AP2S1 RPS27 UBE2H PCBP2 KLHL6 NFKBIZ PNRC1 DRAP1 NFKBID CREB5 EIF3A ACTR3 EHD1 PLIN2 CSTB PCDH12 AHR GABARAP H1-3 PIK3IP1 IFI30 RBPJ ATP5PF NUDT1 GPNMB POLE4 SLC2A3 MBP PET100 LSM8 ARPC3 SIPA1L1 HLA-DMB CHKA UBE2D3 SCML1 CASK MORC3 WTAP OXSR1 HLA-DRB1 MT-ND5 NDUFS5 SGTB ITM2B GNPTG STMN1 MT-ATP6 MFSD12 VPS53 GNAQ GPX4 NDUFC1 CYBC1 SH3TC1 ESYT2 CCDC88A NDUFB1 CD36 NINJ1 COX7A2 CFLAR PILRA ATP1B1 SNX29 MECP2 TUBGCP2 HSP90B1 SERP1 FNIP2 MDM4 HLA-DMA G3BP1 LCP2 PFKFB3 NABP1 ACSL4 NDUFS7 PEBP1 PLA2G7 CEMIP2 EZR EGFL7 RGS1 SELENOP SRSF2 FCER1G WAS ATP5MC3 OXR1 LYZ PRMT2 SLC19A2 ABHD5 SIAH2 LENG8 SMS SLC7A5 GPS2 RASSF5 CTSH MT1X ALOX5AP HSPB1 NCOR2 AURKAIP1 PSMB8 UBB GOLIM4 NFAT5 FERMT3 GSTO1 CALM3 EDF1 CD302 HAVCR2 RPL23A ZNF385A CTSL ATF3 CBX3 HNRNPM CCNT1 CCNI SLC31A2 B4GALT5 STK4 CTTNBP2NL ELL2 F13A1 CD72 HSPA1A MT-ND4L TYROBP MT-ND6 KIAA0232 TUBA1C CTNNB1 HNRNPC ETV3 NDUFS6 NEDD8 MPP1 UQCRH ZC3HAV1 CH25H PLAAT4 CEBPD NIBAN1 ETS2 EIF1AX PABPC1 TRAF5 RBM25 EPB41L2 CLEC4E NAA38 ELF1 SDCBP DMXL1 SCARB2 ZFHX3 CAPZA2 TNFAIP8 GUK1 CALCOCO2 RPS3A TNFSF9 IGFBP4 ZNF267 SLC25A4 EEF1D RPS18 STAT1 PLCG2 GPRIN3 STX11 PDK4 H3-3B MAPK1 LRRK2 ANKRD11 HSPA6 MARCO GATM PTTG1IP NCF1 SAMSN1 PTPN1 MALT1 EIF2AK3 HLA-DPB1 ANKLE2 PFN1 EGR1 UQCR11 SLC16A10 C1QB TMEM176B IRAK2 NDUFA3 DNTTIP2 EEF1B2 CLIP1 PGLS ITPKB ENPP2 JMY SMAD3 MICOS13 PER3 GNG5 CLEC2B CARD16 NOP10 INSIG1 NDUFA2 OGT NFIL3 NBL1 ARHGAP26 TPT1 RPL27 SNX9 NOL7 SERPING1 ATP5MC2 HMGXB3 RAPH1 NLRP3 MARCHF2 ARID5A MAP3K8 MT-ND1 TM2D2 ACTB IL6R RAB7A MIDN MZT2B PLEKHO1 SH2B3 SRGN WDR26 THBD AREG PTPRA HINT1 SPCS1 ETF1 HSPD1 UBALD2 STX4 DSTN ABCA1 ATP6V0C RPL18A PARK7 METAP2 JUND MT-CO2 P4HA1 C1QA PRELID1 GAS6 IPO7 EMB NME3 TAF10 SNX2 LAP3 CYCS ATF6 FILIP1L COX14 DOT1L ACADVL DUSP5 C1orf162 CTSB MT-ND4 IFNGR1 SEC24A IRF1 MAN1A1 LRRFIP1 TMED5 MBNL2 TNFAIP3 LRRC4 RBX1 MYO9B CRIP1 YTHDF3 SLC25A6 LAMTOR4 EIF4A3 TMSB4X FMNL2 WNK1 APOLD1 ZFY ATF5 B3GNT5 TBCA MS4A4A TIMP1 NRIP1 COXFA4L3 ELOB MTSS1 MFHAS1 ATP1B3 PARL RND3 RASSF3 TSPO SLC11A1 OST4 DSE RPS15 RPSA FMNL1 TREM1 CHMP1B CPVL RNF213 TENT4B MRPL52 LEPROTL1 TMEM14C NME2 XBP1 EIF3E NACA NCOA4 CLN8 RPL9 SMARCA2 CBR1 SDC2 MGAT1 GADD45G PSMB1 RBM47 A2M MGST3 EPS8 CTSD TIPARP ECH1 MRPL57 FN1 MMP19 UQCC2 RASGRP3 GNA13 ACIN1 VPS4B CASP4 SLIRP BRCA2 SEC61B CXCL10 MT2A WLS ARHGAP5 PRG2 RPL12 TYMP RCAN1 CD14 GNG2 C19orf53 SEC14L1 CXCL2 AP1B1 RPL7A EIF4G2 DUSP2 RNH1 ACTG1 RPS23 ANXA2 HLA-A AMD1 ABCG1 IFI27L2 RP2 FAM13B UBA1 FABP5 WDR45B MSR1 CREM ATP5F1D TLE3 HSP90AA1 ZFAND5 ARAP2 TKT SCIN H4C3 DDX17 MX2 SCAND1 SRGAP2 PMAIP1 EFCAB14 EPHX1 GASK1B BAX HSPA9 PSMC4 RPL22L1 RHBDF2 RNMT RPL8 CHST7 ZBTB7A BTF3 TXNDC17 NCS1 TRIP12 BTG2 NDUFA6 EIF5 DDX5 ITGB1 LDHA CLTC GAS2L3 TUBA1B ATF4 FGFR1 CELF2 ANAPC11 HNMT VAMP8 TXNL4A GLS OLR1 IQGAP1 IFI27 C3 ATP5MK MYL12B STAB1 PTGER4 GBP2 SNX18 RCOR1 NCF4 EMP3 USP36 SELENOS CD86 RNASET2 OTUD4 DDB1 RAC2 TNFRSF1A MRPS34 TMEM37 GNA12 PRNP LTA4H ZYX PHLDA2 CD163L1 NUP214 RAB5C EXOC1 COMMD6 ZNHIT1 ACSL3 DNPH1 PPA1 CDKN1C FUOM IER3 FUCA1 REV3L CCL3L1 NDUFB11 RUNX1 TGFBR1 GSTK1 TRA2B MAPRE2 DCP2 GYPC METRNL DDX3X FGL2 FTH1 ARL5B HMGN1 SASH1 AKAP9 SLA RPLP0 ARGLU1 DNAAF1 ARL8B CDKN1A SMCHD1 PPP1R15A HSPE1 COX5B NUP62 NDUFA1 HNRNPU LCP1 PIM3 C4BPB RPL13A DNAJC3 FRMD4B CD52 DDX24 LIMS1 DNAJA4 CRYBG1 IRF2BP2 TMEM160 CYRIA UBC FOXK2 FAM133B TAGAP NFE2L2 EIF3K EIF4E TDG PI4K2A EMD RANBP2 MAP3K2 PLTP CFD IFRD1 SNX6 MIS18BP1 SYNCRIP PIK3AP1 PRPF40A DUSP1 CIAO2B ATP5ME CHMP2A SOD2 ID3 RPS26 KLF4 SDE2 RLF S100A6 ITGB2 MAPK6 RBM23 TRMT112 RPS27L XPO1 KDM7A THAP2 GABARAPL1 OTUD1 SH3GLB1 OGFRL1 CANX SERF2 SON SFT2D2 SLC11A2 GNAS RGS10 RASSF4 ZSWIM6 DNAJB1 NPM1 RPL29 SH3BP5 UQCRB TAMALIN VASP TNFRSF1B SCN9A DYNC1H1 RPL35 RBBP8 AQP9 BCL2A1 KLF2 REX1BD LAMTOR2 CD209 CITED2 GK CLK1 HMGN3 RTN3 PNN MFSD1 FAM13A ARPC2 JDP2 NFKBIA NEU1 CHD4 GIMAP4 FUS RGS2 AKAP17A SLC40A1 YWHAZ VPS37B LYL1 LPCAT1 ERP29 DDX27 OSTF1 ATP6V1H RPS8 NCF2 CYTH1 TLNRD1 PTGS2 EPSTI1 LFNG NDUFB8 SERPINB1 PURB RPS21 RELT HMGA1 TUBB4B AIF1 MRPS6 VCPIP1 COX7B RPS3 ISG15 SBNO1 ZFP36L2 PLAU COX6A1 RPL36 MT1E CD40 BHLHE41 TAOK1 SERINC5 LMNA PPP1R12A WASF2 KCNMA1 GAPDH HRH1 TUBA1A HMOX1 SNRPG RYBP NDUFB4 FOSB TBC1D14 MGMT GAK RPL17 TAB2 LAMP1 FOXO3 GPR137B CCL4L2 UBE2S CYBA RPL28 BAZ1B MT-ND2 PLXDC2 C6orf62 GRAMD2B DAB2 CALM1 AGAP3 APOE GAS7 SERPINA1 MYDGF CALML4 EEIG2 NFKB1 DNAJB9 ATP13A3 C5AR2 SQLE SMIM30 FDX1 MT-CYB GNG10 SELENOH MT-ATP8 YPEL3 TTYH3 TNF USP9Y CCL18 COXFA4 DDAH2 NDUFV2 MIF SESN1 MDM2 SP3 MSRB2 CELF1 HSPA8 TSC22D3 ANXA5 FAM162A GNA15 DDT RPL38 PRDM2 FIS1 RAB21 ATP5MJ CHST11 GNL3 LYN HCST TNFRSF21 ALOX5 DOCK4 FMN1 NFKB2 CABLES1 LHFPL2 MRPS24 IL4R MRPL54 RILPL2 ATP5F1E MARCKSL1 KPNA4 NAIP CMTM6 ACSL5 IRAK3 DNAJC8 HCLS1 SLC25A37 CXCL3 HSPH1 SLC1A3 CREG1 SAP30 CD81 RPS11 PSMA7 ATP2B1 YME1L1 TMCO1 EGR2 FLNA YWHAE EDEM1 CCL3 OLFML2B CEBPB RFLNB CPED1 VMO1 BACH1 RPL21 SPI1 SLC8B1 NRP1 CD59 BPTF IGFLR1 POLR2L JUN SNU13 RAP1A GABARAPL2 DYNLRB1 SLC7A8 HLA-DOA NRARP HMGB2 SELENOK WWP1 LTC4S RPS28 GATAD2A SOCS6 CBLB MRC1 AFF4 HSBP1 NR4A1 TNFAIP2 ADORA2A OAZ1 ST8SIA4 IGF1 ABL2 RABGEF1 OSM HIF1A SRRT HSPA1B ANKRD12 PLEKHG5 PRRC2C FKBP4 PDIA6 ARPC1B PLAUR RAB8B ATP2A2 MT-CO3 RHOB RPL24 CCL8 TFG CALHM6 EIF2AK4 ATP5MG IRF8 BCLAF1 SMPDL3A ZFAND2A SNRPD1 NDUFA13 RTN4 FNDC3A MARCKS KCTD20 SLAMF8 AGFG1 IER5 ITSN1 RPL26 POMP TNFSF10 CORO1A RPS20 IFITM2 COX6B1 RPL37A NDUFAB1 PTPRE FAM120A CEP350 PAIP2 TMEM256 LST1 PDGFB DNAJB4 MYH9 EIF4A1 UXT H1-10 GPR183 ARL6IP1 SFPQ SEC62 CTSZ RNF149 PRDX3 CD276 NDUFA11 ATP5MF RRAS CD300A RPS2 RPL35A RPS15A HLA-DQA1 MYO1G IKZF1 SIGIRR SERPINB9 TMEM14B HPS3 BAZ1A RPS4X MAP1LC3B PLAAT3 FCHSD2 TMEM123 FYB1 GZF1 STK40 MAFB GLA SLC17A5 CSNK1A1 RASSF2 USP12 ACSL1 PLEK PDGFC MAP2K3 ZBTB43 CCNL1 PDE4A ARHGAP18 NFATC1 KLF3 CUL3 MARCHF7 JARID2 EMP1 FCGR2A RNF144B PMEPA1 BAG3 NSA2 CPEB4 DBI ERVK3-1 UQCR10 ASAP1 FOS C1orf54 CTTNBP2 HLA-DRB5 CLIP4 NDUFB10 PAG1 ABCF1 STK17B ADM PPIB RPS16 MAFG PELI1 ATP5IF1 RASA2 GMFG RNF181 CXCL8 CCL4 S100A11 PHACTR1 ACOT9 IDI1 ANKH MICOS10 RPL23 TCF4 SSR4 ATOX1 SEC61G DNM2 TFRC H1-4 PPP4R3A DNMBP HLA-B ALKBH7 PFDN5 MYADM BRD2 GPR132 IL1B MRPS21 VEGFA FOSL2 SARAF PSAP ATP5PB MT-ND3 MYLIP TMA7 GLIPR1 GPR85 GCLM VMP1 MANBA CCDC93 NDUFB2 SRSF1 KAT6A PTGES3 ZFYVE16 B4GALT1 KLF7 PLEKHO2 RPL30 RPL36AL COQ10B GNG12 TMF1 HLA-C CXCL12 AKAP13 BLVRB PFDN1 PPIF ARID1A FCHO2 ARF5 PYCARD PMP22 TRAPPC10 WSB1 YBX1 COX7C CD83 COX8A NME4 HSPA5 UFM1 LAPTM5 SWAP70 TENT5A ANXA1 LAIR1 JOSD1 HSP90AB1 ARID3A VIM PLEKHA2 CCNH RPS17 CYSLTR1 ITGAX PSMB2 BLOC1S1 LITAF NGLY1 UQCRQ HES4 ZNF331 NPC2 CD99 LDLR CCDC85B NICOL1 SMAP2 RPS24 TNFRSF12A BTG1 PRKAR1A MANF NRP2 CXCR4 BRAF S100A9 RGS19 PHF20 PPP1R15B NUPR1 LGALS3 MGAT5 TOMM7 CEP170 GRK2 SEM1 CYP51A1 RCSD1 DDIT3 TRIB1 PCBP1 DDX18 S100A10 KPNB1 PHIP ZFC3H1 ERN1 SMARCA5 TXN ZEB2 TAGLN2 TIMM8B EIF3G FTL DDX3Y AMPD2 PER1 APOC1 FAM107B AKAP12 EPB41L3 FKBP5 C1QC LRP1 SQSTM1 NAPA SRP14 ARL4C SIRT1 IER2 IER5L PRMT9 KCTD12 SRRM2 S100A4 NDUFC2 PDE4B HLA-DQB1 RSL24D1 PDPK1 SPAG9 RPL31 SLC5A3 CWF19L2 ABR PLSCR1 SDF2L1 ELF2 PTMS CHCHD10 FRYL CXCL16 LILRB3 KRTCAP2 BCAS2 COX6C NFKBIE ADGRE5 SYAP1 CD53 TGFBI PEAK1 PDE4DIP UBE2Z GNB1 CD163 RGCC TOB2 CCDC144A TXNIP ACTR2 SUPT6H RREB1 RPL4 LPAR6 APRT FNBP1 PPDPF CTSC COX17 CYTH4 ADGRE2 KLF9 TRMT1 H3-3A RPS4Y1 LARP1 VAMP5 MXD1 KPNA2 AHNAK KDM6B PTK2B NR4A3 CTSA TMEM258 RRAGC CHORDC1 FOLR2 BBLN TMSB10 ARID5B RNASEK FCGR3A VCP AP2A2 WASHC3 TCF25 AAK1 WAC GPCPD1 EHD4 TRAPPC5
Column: 12974_2024_3157_MOESM2_ESM.xlsx-File_S3-gene

Genes (49): CCL4 TMEM204 SPATA13 FSCN1 CABLES1 SPARC GAS6 SLC46A1 RAPGEF5 LRRC3 TSPAN7 SLC2A5 SERPINF1 CSMD3 GPR84 TAGAP CXXC5 SMAD7 SALL1 CX3CR1 GAL3ST4 ADGRG1 HEXB OLFML2B SOCS3 TENT5C KCND1 OLFML3 AK1 SERPINE2 IL7R RTN4RL1 TMC7 SLC24A3 TMEM119 ST3GAL6 TREM2 ADORA3 CD34 RTN1 ECSCR SLCO4A1 CRAMP1 UPK1B SEMA4D ARHGAP22 EYA4 LDHB CRYBB1
Column: 12974_2024_3157_MOESM2_ESM.xlsx-File_S7-Askenase_Microglia

Genes (9): MRC1 CSF1R FCGR1A C1QA CX3CR1 CD36 MERTK AIF1 AXL
Column: 12974_2024_3157_MOESM2_ESM.xlsx-File_S7-Askenase_BorderAssociatedMacrophages

Genes (47): NRP2 PMP22 FCGRT APLP2 GATM C1QC BNIP3 IGFBP4 LDHA NPL C2 COLEC12 GAPDH CSTB FOLR2 LIPA ENO1 PYGL EGFL7 RNASE1 TMIGD3 TPI1 SIGLEC1 PGK1 BLVRB FABP3 CTSB CD99 ALDOA NINJ1 PLTP LYVE1 DAB2 GYPC VSIG4 ADM HBE1 CD14 PLOD2 CTSC SPP1 TREM2 CTSD F13A1 BLVRA PLD3 CRYBB1
Column: 12974_2024_3157_MOESM2_ESM.xlsx-File_S7-Bian_YolkSac

Genes (46): TPT1 SOX4 FAU HLA-DPA1 CD74 PAK1 FGR JCHAIN S100A8 MNDA CD37 CD48 HLA-DMA HLA-DRB5 CD1C EEF1B2 CCDC88A HLA-DRB1 UBA52 SLC38A1 S100B EEF1G FCN1 POU2F2 HLA-DQB1 NBPF8 PRG2 LCP1 RACK1 DDX5 TLR10 SORL1 GNAS HLA-DMB PLAC8 PTPRC PIK3CD ADAM28 CX3CR1 NAP1L1 PABPC1 HLA-DRA HLA-DPB1 LYZ FGL2 HLA-B
Column: 12974_2024_3157_MOESM2_ESM.xlsx-File_S7-Bian_Monocytes

Paper: PMC11197235
